Paper: PMC11515509
Source: Rummagene, which extracts columns of genes from supplementary tables. Genes are given as human symbols even where the study used another organism, and not in the table's order.

Column: 12943_2024_2118_MOESM3_ESM.xlsx-Supplementary_Table_2A-Supplemental_Table_2A_DMRs_and_overlapping_genes_identified_in_each_of_MoBa_and_CCLS_EWAS_discovery_sets_based_on_the_Crude_Model
Genes (133): A1BG ABR ACSF3 ADAM8 ADGRA1 ALOX5 AMZ1 ARHGEF10 ATP6V1H B4GALNT4 BAIAP3 BAK1 BARX2 BCL2 BICDL2 BOLL C16orf95 C1QTNF12 C9orf152 CA14 CFAP161 CFAP45 CHST15 CLDN9 CLK4 CNKSR1 COL8A2 CTSZ CWH43 CYP1A1 CYP2E1 DIP2C DMRTC2 DOCK4 DRD4 DUSP22 EFNA2 EIF2AK1 EP400 ESM1 FAAP20 FAM50B FKBP11 FNBP1L FREY1 GANC GARIN1B GFI1 GLRX3 GPX6 GSDMD GSTT1 HCAR1 HLA-DQA1 HLA-DRB5 IKZF1 IRX2 KAZALD1 KCNA10 KCNG2 KCNG4 LPCAT1 LRRC56 LYPD5 MEGF10 MFRP MGMT MLF2 MROH5 MTMR2 MUC4 MYEOV NFIX NPAS4 NPBWR2 ORMDL3 PACS2 PALMD PCDHGA8 PCMT1 PIGQ PIGZ PITPNM2 PITRM1 PKD2L1 PLD6 POU4F2 PRSS16 PSKH2 PTPRE PWWP2B QKI RFX2 RGS9BP RLF ROBO3 RPA1 S100A13 SCN8A SDK2 SEMA4B SEPSECS SFT2D3 SLC12A7 SLC17A9 SLC22A8 SLC66A2 SPIB SPIRE2 SPTBN4 SRM SSUH2 STRA6 TACC2 TAFA2 TAFA5 TBX4 TEAD2 TEX29 TFR2 TGFB3 TMEM190 TP73 TPSD1 TRAPPC9 TRIM61 UNCX USP29 WASHC2A ZC3H3 ZHX2 ZNF697 ZNF707

Column: 12943_2024_2118_MOESM3_ESM.xlsx-Supplementary_Table_2B-Supplemental_Table_2B_DMRs_and_overlapping_genes_identified_in_each_of_MoBa_and_CCLS_EWAS_discovery_sets_based_on_the_Adjusted_Model
Genes (88): ABR ALOX5 AMZ1 B4GALNT4 BAIAP3 BAK1 BICDL2 C1QTNF12 C9orf152 CFAP161 CFAP418 CFAP45 CHST15 CLDN9 CNKSR1 COBL CTSZ CWH43 DIP2C DUSP22 EIF2AK1 EP400 ESM1 EXOC2 FAAP20 FKBP11 FMNL3 FNBP1L GDF7 GLRX3 GPATCH2L GPX6 GSDMD GSTT1 HCAR1 HLA-DQA1 HLA-DRB5 KCNA10 KCNG2 KY LPCAT1 LRRC56 LSP1 MDFIC MEGF10 MGMT MTMR2 MUC4 MYEOV NPAS4 ORMDL3 PACS2 PALMD PCDHGA8 PITRM1 PLD6 PNOC PSKH2 PTPRE PTS PWWP2B RGS9BP ROBO3 RPA1 S100A13 SCN8A SDK2 SEPSECS SFT2D3 SLC17A9 SPIB SPIRE2 STPG4 TACC2 TAFA2 TEX29 TFR2 TGFB3 TRAPPC9 TRIM61 TSSK6 UNCX WASHC2A YJEFN3 ZC3H3 ZNF296 ZNF697 ZNF707

Column: 12943_2024_2118_MOESM3_ESM.xlsx-Supplemental_Table_5A-Supplemental_Table_5A_DMRs_identified_in_MoBa_EWAS_discovery_sets_based_on_the_Basic_Model_using_sesame_package
Genes (17): A1BG B4GALNT4 C6orf47 CYP1A1 DDR1 DLGAP2 FAM20C GFI1 LTA MGMT MTMR2 P2RX1 PSMB9 SLC17A9 SLC27A3 TELO2 TFR2
